Paper: PMC3836971
Gene lists read by software from the paper's tables and supplementary files (Rummagene). Names were converted to human gene symbols, whatever the organism studied; row order is not kept.

Column: pone.0081467.nxml--Unnamed_0
Caption: 4150 + 141 pg/ml and 4097 + 192 pg/ml (P < 0.0025) were recorded (**table 3**)  Expression levels of catabolic proteins in adult NP cellsADAMTS-4ADAMTS-5MMP-1MMP-2MMP-3MMP-7MMP-13
Genes (5): ADAMTS5 MMP13 MMP2 MMP3 MMP7
